Paper: PMC7513989
Gene lists read by software from the paper's tables and supplementary files (Rummagene). Names were converted to human gene symbols, whatever the organism studied; row order is not kept.

Column: NRR-15-1887.nxml--Gene
Caption: **Additional Table 3**  Association of individual SNP with age-at-onset of narcolepsyTNFSF4MIR-552CCR1/CCR3BTBD9TRBUBXN2BZNF365A1CFTEAD4TRAGeneCTSHDNMT1NFATC2IL10RB-IFNAR1CPT1B-CHKBDHSHLA-DQB1
Genes (12): A1CF BTBD9 ZNF365 CTSH TRA HLA-DQB1 UBXN2B DNMT1 TEAD4 TNFSF4 NFATC2 TRB
